Gene lists read by software from the paper's tables and supplementary files (Rummagene). Names were converted to human gene symbols, whatever the organism studied; row order is not kept.

Genes (23): OVOL1, IL21, STAT3, PGS1, PPP2R3C, ZNF652, TNXB, KIF3A, CD207, PRR5L, ZBTB10, INPP5D, CLEC16A, TRAF3, IL6R, IL7R, RTEL1, ETS1, IL18R1, ACTL9, EMSY, ZNF365, IL22
Column: v1.xml-Table_3-Unnamed_2

Paper: PMC8410876
